Paper: PMC4990974
Gene lists read by software from the paper's tables and supplementary files (Rummagene). Names were converted to human gene symbols, whatever the organism studied; row order is not kept.

Column: srep31673-s1.xls-TableS3-Unnamed_8
Caption: Supplementary Dataset 1
Genes (8): C12orf57, C2, C3, C4A, C5, C6, C7, C9
